Paper: PMC10920081
Source: Rummagene, which extracts columns of genes from supplementary tables. Genes are given as human symbols even where the study used another organism, and not in the table's order.

Column: MOL2-18-743.nxml-Table_1-Pan_cancer; MOL2-18-743.nxml-Table_1-Unnamed_7
Genes (10): CD36, LAG3, NES, TENM2, MUC1, ANXA1, TIMP2, ITGA1, CDH13, DSC1

Column: MOL2-18-743.nxml-Table_1-Stomach_cancer
Genes (10): ESAM, ITGA1, CDH13, MUC1, LAG3, ANXA1, CD36, DSC1, TIMP2, TENM2

Column: MOL2-18-743.nxml-Table_1-Liver_cancer
Genes (10): NES, CD36, DSC1, ANXA1, TENM2, TIMP2, MUC1, CDH13, ESAM, ITGA1

Column: MOL2-18-743.nxml-Table_1-Unnamed_9; MOL2-18-743.nxml-Table_1-Unnamed_11
Genes (10): TENM2, ITGA1, DSC1, ANXA1, CDH13, TIMP2, MUC1, NES, CD36, KIT
